Paper: PMC9842923
Source: Rummagene, which extracts columns of genes from supplementary tables. Genes are given as human symbols even where the study used another organism, and not in the table's order.

Column: MCO2-4-e195.nxml--ALDH_isoenzymes
Caption: discussion, we further summarize the findings about characteristics of ALDHs in tumors in Table **2**  Characteristics of aldehyde dehydrogenases (ALDHs) family in tumorsALDH1A1ALDH1A2ALDH1A3ALDH1B1ALDH1L1ALDH1L2ALDH2ALDH3A1ALDH3A2ALDH3B1ALDH3B2ALDH4A1ALDH5A1ALDH6A1ALDH7A1ALDH8A1ALDH9A1ALDH16A1ALDH18A1
Genes (19): ALDH16A1, ALDH18A1, ALDH1A1, ALDH1A2, ALDH1A3, ALDH1B1, ALDH1L1, ALDH1L2, ALDH2, ALDH3A1, ALDH3A2, ALDH3B1, ALDH3B2, ALDH4A1, ALDH5A1, ALDH6A1, ALDH7A1, ALDH8A1, ALDH9A1

Column: MCO2-4-e195.nxml--Unnamed_0
Genes (7): ALDH1A1, ALDH1A3, ALDH1B1, ALDH2, ALDH3A1, ALDH3B2, ALDH9A1
